Paper: PMC11077915
Source: Rummagene, which extracts columns of genes from supplementary tables. Genes are given as human symbols even where the study used another organism, and not in the table's order.

Column: tvst-13-5-1_s001.xlsx-data_table_1_1-Gene_names
Genes (589): TKFC, TOM1, LONRF3, TTR, HNRNPA1, LTA4H, FAF2, GSTP1, NSF, H1-4, EIF4A2, STARD10, APOA1, NSFL1C, NCCRP1, TTLL12, ANXA1, PTMA, PHGDH, MPO, PREP, HEBP1, CAPZA1, DPYSL5, TAGLN2, CCT8, MNDA, CLU, LAP3, SCGB1D1, LRRD1, IGLL5, PDXK, GAPVD1, ADH7, DLD, EIF6, SNRPF, HNRNPU, COX6B1, TXN, IMPA1, COPS5, LGALS3BP, RAB10, GRHPR, S100A11, EPB41L1, RPS3, ALB, CTTN, NUDC, CP, SEPTIN7, XDH, ANXA8L1, LDHA, TACSTD2, PIP, PLA2G2A, CST3, AKR1A1, GDAP1, ALDOA, PLIN3, PKM, KRT6C, COL28A1, ATP6V1E1, FN1, HDGF, EEF2, LMNB1, CRYM, EIF2S1, EFHD2, DMBT1, PPP1R7, EHD4, PCBD1, TKT, CHMP4B, CPPED1, PARK7, FGG, CCDC7, PPL, PRMT5, VPS4B, SERPINB2, KRT8, CLIC1, GAPDH, HSP90AB1, NQO1, APOE, H1-0, ARPC2, ALDH9A1, TPM1, HSPG2, YWHAZ, EML2, AKR7A2, NUCLEOLIN, TBCA, CSN3, AIMP1, CUTA, GLUL, CCT7, AHSG, LCN1, CAT, RPL6, RPL5, CRYAB, EEF1G, OPRPN, FGA, DCXR, ARFIP1, ARHGAP12, VTN, ZNF276, ALDH3A1, LTF, GFUS, NUCB1, PLTP, CLTC, H2AZ2, PRDX5, DDX50, PGP, A1BG, KRT2, RHOG, HPX, IST1, AHSA1, FKBP1A, FBP1, ANXA7, DNASE2, ITIH1, RAD17, PGM2, KRT7, NEK9, VAT1, LRRFIP1, MYO7B, CCT5, QDPR, TYMP, MUC5AC, S100A6, PSMA5, TPPP3, CAST, PRTN3, AHNAK, PIN1, GNAI2, NAPRT, DCTN6, C5, RPL23A, LASP1, ABCA3, FDPS, LCN2, TGM2, H1-3, P4HB, DDX17, F2, PPP1CB, RPS11, EIF3B, SFN, PCDH15, LYPLA1, SCEL, ATP6V1B2, ANXA4, COX6C, CAPG, RPL18, HSPA4, RPS10, S100A8, MAP2K3, PPIA, SERPINB5, SHTN1, GDI2, APOA4, KRT12, OLFM4, PLS3, OXA1L, PA2G4, SERPIND1, PSMB7, HNRNPH3, PGLS, CALR, PIGR, CAPN1, S100A13, PSMB4, SH3TC1, PEBP1, PDLIM1, CCT4, FKBP15, SPRR3, KRT78, JCHAIN, APEX1, RPL13, PTGES, EEF1D, PLP2, SERPINC1, TXNL1, ACTN4, BCAP31, MYL6, ATP6V1H, BOLA2, UPK3BL1, PSMB10, LYPLAL1, NT5C, UGP2, ANXA11, ARPC4, FLNB, BTN1A1, CASP3, STOM, UBA1, H4C1, RPSA, CYRIB, GSR, TCP1, ALDH16A1, NIT2, HP, GSDMA, PPA1, MYH3, YWHAQ, MDM2, NAGK, MYH9, SMR3B, ATIC, DBNL, IVL, AARS1, UBE2V1, LMNA, LPO, H1-5, RPL28, C3, TTC9, FABP5, SERPINB6, ANPEP, GNG12, FAM78B, MTPN, CCT6A, IL1RN, STAT1, PLAG1, BLVRB, AQP5, EPPK1, PTPRC, FLG, HNRNPA2B1, CALML5, KATNAL2, SERPINF1, GMIP, GPX1, DOCK8, TSTD1, MAT2A, PRDX6, MMP13, JUP, SERBP1, ITGAM, POF1B, ILK, MAPK1, SPTBN2, UNC13C, HUNK, ACTG1, AGR2, TBXT, F12, VIM, HSPD1, RPS8, ZYX, ALDH1A1, PRKCSH, CSN2, PTPA, GCDH, CAPZA2, KRT13, SNRPD1, EVPL, RAN, PRDX1, KRT9, B2M, PYGB, XRCC6, SLC25A5, ANXA5, TCN1, ATP6V1A, DSTN, TPD52, GANAB, RPL7, SELENBP1, CAP1, TF, ARG1, PDLIM5, APOC3, IQGAP1, CMPK1, CENPF, HBB, HNRNPM, MYH14, ADIRF, S100A4, KRT4, LYZ, TMSB4X, KRT24, SUGT1, WDR1, LMNB2, C19orf33, SH3BGRL3, GPI, CCT2, RAB5B, PGK1, RAB1A, COPA, RPL4, KRT1, MDH1, EIF4A1, BBS2, VCP, SPTAN1, TLN1, RPS7, CFB, ITIH2, S100A9, COG5, SERPINB7, GLRX, CFL1, PTGR1, SCN5A, APOA2, TMEM258, TMSB10, VDAC2, PSMA6, HNRNPK, PYGL, TRIM29, HARS1, ACTR1A, KNG1, CAMP, XPNPEP1, DCLRE1C, HSPA8, HSPB1, DDAH2, GAN, SCAMP2, S100P, SRSF7, RPL22, EZR, PSMA1, G6PD, PFN1, YOD1, SERPINF2, HSPA5, GSTO1, CYBC1, SERPINA7, TMOD3, AGT, DYNC1I2, DBI, A2M, CNDP2, GYG1, CASP14, GSN, CAPNS1, TES, ITIH4, GGPS1, RARRES1, KRT10, STIP1, SNRNP70, PSMB6, EEF1B2, RNPEP, RPL37, VCL, VPS35, AHCY, ARHGDIB, ABRACL, CARHSP1, NANS, RPS18, XYLB, PSMA4, RPL35A, USP5, ARPC3, EIF4G2, SERPING1, MTAP, KRT3, FLNA, CBR1, NPEPL1, ADSS2, CAPZB, H1-10, RPS21, APRT, PRDX2, SNX2, IP6K3, PSMA3, EIF4G1, TALDO1, MDH2, NHERF1, PRR4, TPM4, SERPINA3, GOT2, HSP90AA1, SERPINB1, MAT2B, CAND1, ARHGAP1, LDHB, GLIPR2, PDIA3, ASS1, LXN, CDC42, TPM3, PRR27, UFC1, PDCD6IP, HMGN4, DYNC1H1, TPI1, SLK, CTSB, LCP1, KRT5, NDUFA2, YWHAH, HNRNPA3, ARHGDIA, QSOX1, KPNB1, IDH1, YWHAE, MAP4, EPS8L2, SORD, EDF1, CSTB, PSMD3, RPL31, ADRM1, RPS24, NDRG1, ANXA8, GET4, SEC22B, TJP3, HSP90B1, HADHB, SLC25A11, CAPN2, ANXA3, BRF1, H1-2, SLC25A3, DIAPH1, HDLBP, PDIA6, RPN1, WDR44, AZGP1, YWHAB, KRT19, MSLN, PNP, KRT6A, GBP1, SCGB2A1, THRA, RRBP1, IQUB, PHPT1, CTSG, SERPINA1, PGD, ATP5F1B, ACSM1, CCT3, PSME1, FLG2, FGB, TMEM109, LGALS3, POLR3B, LMO7, C2, CHTOP, NAMPT, OBSCN, HMGN2, RPL15, APEH, GSS, EIF4A3, ZNF160, PSMD11, C1orf116, PAK1IP1, FASN, UBE2V2, RPL7A, LACRT, ENO1, YWHAG, ACO2, PCBP1, CEP295NL, ESD, MAPK3, PIK3CD, MVP, RNH1, NUDT5, RAB25, KARS1, DPM1, NCF4

Column: tvst-13-5-1_s002.xlsx-data_table_2_1-Gene_names
Genes (228): PRR4, SERPIND1, RPL13, ANXA4, CAPN1, AQP5, SFN, SCGB2A1, CAST, LTF, ALDH16A1, TGM2, LGALS3, TSTD1, S100A8, TALDO1, SERPINC1, PLIN3, MVP, DPYSL5, GSR, VCL, ARHGDIB, KRT7, STOM, KNG1, PEBP1, PRDX5, CP, ALDH1A1, EML2, KRT19, FGG, BOLA2, GSTP1, SERPINA3, LAP3, KRT3, SLC25A3, LYZ, RPS18, CLIC1, UBE2V2, PHGDH, RPL15, H1-4, MYH9, LMNA, KRT9, DMBT1, PGLS, PYGL, EEF1G, ATIC, OPRPN, AGR2, CST3, PSME1, MSLN, PDXK, EZR, RPL7, ITIH4, C3, EEF1B2, ANXA3, A2M, GSN, KRT4, ATP5F1B, APOC3, RPS7, CAPNS1, C5, APOA4, KRT10, CLTC, CHMP4B, YWHAZ, APRT, KRT13, SERPINB1, FGA, NUCB1, TBCA, GPI, S100A6, LACRT, SERPINA1, TYMP, H4C1, YWHAB, PRDX6, CCT8, EIF4A1, GAPDH, ITIH1, TPM3, RNPEP, ATP6V1B2, SCGB1D1, EVPL, PSMA6, AGT, CCT2, HNRNPK, P4HB, LDHB, ANXA11, RAB25, MYH14, ENO1, JCHAIN, GSS, CNDP2, AZGP1, LDHA, ADIRF, NHERF1, PFN1, ARHGDIA, LGALS3BP, HP, CFL1, KRT2, CAPG, FLG, ALDOA, ATP6V1A, SERBP1, KRT8, HSPB1, YWHAE, ANXA7, TBXT, MYL6, PGD, TMSB10, MAT2B, KRT1, RPL18, HSPA8, S100A11, TPI1, VCP, CLU, PRDX2, CCT3, B2M, PLA2G2A, S100A4, APEH, TF, MDH1, PSMA3, LTA4H, ITIH2, H1-0, AHNAK, PSMA4, PGK1, H1-5, HSPG2, RPL31, RPSA, CBR1, FBP1, PSMA5, PPIA, PIGR, FKBP1A, LASP1, HSPA5, PHPT1, EIF6, GSTO1, NCCRP1, AHSG, S100A9, GSDMA, AKR1A1, NSF, PDLIM5, PKM, ALDH3A1, UBA1, TTR, HADHB, RAN, CAP1, ACTN4, NQO1, GDI2, RPL4, CDC42, FGB, ALB, TKT, EEF2, NAMPT, CMPK1, APOA1, CFB, PRDX1, ANXA5, MPO, VTN, KRT5, ANXA1, H1-2, NAPRT, SELENBP1, TAGLN2, PLP2, HSP90B1, KRT6C, CAPZA2, YWHAQ, LCN1, CTSG, PIP, HSP90AA1, UPK3BL1, CTTN, SERPING1, PDCD6IP, PDLIM1, YWHAG

Column: tvst-13-5-1_s003.xlsx-Supplementary_table_3-156_common_elements_in_Adult_Tears_TEARDROPS_and_Adult_Plasma
Genes (153): GSTP1, CAPZA2, RPL7, VCL, FGB, PSMA4, RPL4, TTR, PGK1, RNPEP, CFL1, AHSG, YWHAB, ANXA2, S100A8, ANXA1, PRDX1, HSPB1, A2M, HNRNPK, GSR, PIP, LTF, PGD, PFN1, NSF, ANXA5, S100A6, LGALS3BP, GAPDH, CCT8, VCP, C5, MYL6, TALDO1, EEF1G, TUBB, SERPING1, CLTC, TPM3, GPI, VTN, TPI1, SERPINB1, PPIA, TKT, YWHAE, P4HB, YWHAG, GDI2, LTA4H, HSPA1A, TAGLN2, PIGR, PRDX2, ANXA7, S100A4, EEF2, PRDX5, APOA1, CP, MSLN, HSPA5, GSS, CLU, SFN, PSMA3, MDH1, ITIH1, APOC3, ACTR3, APRT, CFB, FBP1, GSN, HSP90B1, RPS7, PSME1, PHGDH, RPL15, CST3, CAP1, APOA4, ALDOA, ENO1, ANXA3, ACTB, PSMA5, HSPA8, EIF4A1, RPSA, YWHAZ, TUBB4B, LDHA, ITIH4, ALB, ITIH2, HSPG2, SELENBP1, ALDH1A1, ACTN4, HP, LGALS3, UBA1, C4A, CLIC1, EZR, PKM, GSTO1, EEF1A1, RPS18, CAPN1, SERPINC1, S100A9, SERPIND1, NCCRP1, YWHAQ, PSMA6, C3, PRDX6, SCGB2A1, AHNAK, AGT, MYH9, CCT2, S100A11, CBR1, EIF6, TF, B2M, CAPNS1, LDHB, AZGP1, KNG1, PEBP1, LASP1, LYZ, PLIN3, SERBP1, MYL12A, PGAM1, FGA, LCN1, CCT3, UBA52, SERPINA1, NUCB1, RAN, ARHGDIA, HSP90AA1, SERPINA3, FGG, PYGL

Column: tvst-13-5-1_s003.xlsx-Supplementary_table_3-51_common_elements_in_Adult_Tears_and_TEARDROPS
Genes (50): NHERF1, AKR1A1, AGR2, SCGB1D1, MVP, PRR4, MAT2B, LAP3, ANXA11, ATIC, PDCD6IP, FKBP1A, BOLA2, PDXK, PHPT1, CNDP2, ANXA4, ATP6V1A, TSTD1, CMPK1, NAPRT, PFKL, DMBT1, PLA2G2A, PDLIM1, NQO1, CDC42, ATP6V1B2, ALDH16A1, EPB41, TBCA, PDLIM5, TGM2, MYH14, PGLS, APEH, RAB11A, ADIRF, UBE2V2, TYMP, EVPL, LACRT, CAST, NAMPT, CAPG, ARHGDIB, ALDH3A1, APOBEC3A, CTTN, EML2

Column: tvst-13-5-1_s003.xlsx-Supplementary_table_3-32_common_elements_in_TEARDROPS_and_Adult_Plasma
Genes (32): ATP5F1B, KRT7, KRT8, TUBA1B, JCHAIN, H2BC12, FLG, KRT1, HSPA6, TMSB10, KRT5, LMNA, KRT10, MPO, KRT4, KRT3, H1-2, HADHB, H3C15, KRT2, EEF1B2, KRT14, H2AC14, KRT19, KRT9, H4C1, RPL18, KRT13, RPL31, GSDMA, PLP2, RPL13

Column: tvst-13-5-1_s003.xlsx-Supplementary_table_3-14_elements_included_exclusively_in_TEARDROPS
Genes (13): H1-4, AQP5, CTSG, H1-0, SLC25A3, STOM, CHMP4B, UPK3BL1, OPRPN, H1-5, KRT6C, DPYSL5, RAB25
